Paper: PMC12131257
Gene lists read by software from the paper's tables and supplementary files (Rummagene). Names were converted to human gene symbols, whatever the organism studied; row order is not kept.

Column: mmc1.pdf-2-WDR72
Genes (28): PLA2G4A, COL6A1, SLC16A7, ZEB1, SPON2, PCOLCE, HPN, TFCP2L1, CTSF, COL6A2, LAMA2, DLGAP1, TRHDE, HAVCR1, SLC3A1, ITGA1, COL14A1, PEG3, ACP5, WNT5A, G0S2, XKR4, UST, NRP2, SLC43A3, CPNE8, IL1R1, CLMP

Column: mmc1.pdf-2-AL136962_1
Genes (26): LCN2, SIX1, XDH, SFTA2, ANKRD1, SLC8A1, EREG, ALDH1L1, MALL, TNFRSF6B, CDYL2, GASK1A, TIAM1, ELAPOR2, ZFHX4, EMP2, GATA2, KRABD1, VGLL1, KRT23, DTX4, PPP2R2B, FAM174B, ZBED2, KIRREL3, BDNF

Column: mmc1.pdf-2-ADGRF1
Genes (31): CNTNAP3B, MAP3K1, SHROOM3, ZMYND8, PKHD1, MAGI1, PBX1, UTRN, HMGA2, CNGA1, SLC8A1, DHRS3, MEST, PAX2, CFAP221, KITLG, AHR, NRP1, PTPN13, TNIK, CNTNAP3, NTNG1, TGFBR2, PRKCA, DOCK3, LTBP3, OXR1, TNRC18, BCAM, CPAMD8, MAPK10

Column: mmc1.pdf-2-RRAGD
Genes (33): SPRING1, SMIM24, FTL, SPON2, TMEM38B, UST, YBX1, PKIB, SLC16A7, IFI30, GRN, HSBP1L1, ATP6V1F, CRYAB, TM4SF19, TXN, COL14A1, PCBD1, FAM124A, RAB32, ASAH1, UPP1, AHNAK2, TM6SF1, NMRK2, ACOT7, CD63, SERPINE2, NPC2, GPNMB, HLA-A, EMP3, EML5

Column: mmc1.pdf-3-SGK1
Genes (13): LBH, AEBP1, ANK2, RRAGD, MMP2, SMAD9, COL5A2, IFI16, SEMA5A, ARHGAP22, PBX3, GPNMB, AASS

Column: mmc1.pdf-3-SLC12A2
Genes (15): CHRM3, ALDH1A3, KRT8, FOXA1, PXYLP1, AREG, ABCA12, KRT18, PALM3, ADGRG6, FAM169A, KCTD12, CAPS, AKR1B1, HID1

Column: mmc1.pdf-3-LCOR
Genes (13): DAPK1, SORL1, THRB, SMAD3, CACNA1D, PAX8, LIMCH1, NFAT5, PDE4D, ARFGEF1, PGCKA1, ETV6, TRPS1

Column: mmc1.pdf-3-STOM
Genes (15): B2M, VAT1, VDAC2, SMPDL3B, HAGHL, MGST3, NKD2, CYCS, RNASEK, MAP1LC3B, RASGRP3, FTH1, SLC43A3, UCHL1, DEXI

Column: mmc2.xlsx-Sheet_1-Unnamed_22
Genes (1317): AFF3, TMTC4, LIF, ELAVL1, CTDSP2, CADPS, ZBTB8B, PADI1, CDYL, PANX1, CP, ARHGEF10L, ACSS1, MYO1F, LEPROT, TBC1D24, TUBA1C, MORN5, TBC1D8, RBM33, RAD18, EPS15L1, AMZ2, RRAS2, EVA1A, FHIP1A, MAP4K4, RALY, LYRM4, SNX8, VPS13D, VPS53, CHRNB4, PIM1, GALNT9, HELLS, ARID1B, RAD54B, CAPN3, PLPP3, FABP5, PDCD1LG2, ALOX5, PCBD1, LRRC30, MCC, SLC29A3, STX18, ABLIM1, LAMP5, ANK3, CPED1, CDCP1, GUCA1C, RGS10, PRELID2, GALNT8, C1orf94, KCNIP1, FHIP2A, BBS9, CDK5RAP2, PHACTR1, LAMC1, POMGNT2, LOXL4, FAM124A, HNRNPAB, FAM50B, FOXO1, MBNL2, SEMG2, CD200R1L, CD2AP, PFKP, SNX31, GGCT, LRRC1, MTCL1, SHB, BOC, BAIAP2, OR7A5, RCAN3, GRB10, KCNS3, KRTAP2-2, AK5, RAB8B, SLC25A48, RSRC1, VAT1L, IL40, TIGD2, SLC30A10, AACS, GDPD4, CCDC12, PLA2G4F, RBPMS, ICE1, RGS6, PSAP, SMC6, GAREM1, SLC22A2, PKNOX1, MINDY2, TNFSF8, SNX29, WSB1, SLC36A4, ALK, RYBP, OR1N1, ZMIZ1, GRN, PCDH15, PTPN4, PTPRM, LRFN5, NUDT4, DNASE1, C1QTNF7, ANO4, IRAK2, FBXL4, NPC1, MAGI1, MGLL, DCDC2, MYEOV, UQCRHL, TGFBI, NEDD4L, FYB1, CERK, NDST4, KCNMB2, DNMBP, LEPR, PGRMC2, TMEM255A, METTL8, LHFPL7, STMND1, SEMA6A, ANO10, GAB1, PKHD1, TLE1, SBF1, SSPN, SCGB2A1, JARID2, GLIS1, SPIRE1, XPC, KCNS1, NCOA1, INSYN2A, RPH3A, FXYD2, ARHGAP12, DIP2C, CARD11, SUSD1, KCNK5, COBL, DPY19L4, DCLK1, OSBPL3, PTPN3, IGF2BP2, ESRP2, MISO1, RAD51B, TMC1, GPIHBP1, NOG, OLFML2A, BEND3, LY96, C18orf54, QSOX2, ANKRD30A, DTNBP1, DRC8, C1GALT1, COL18A1, ACOT7, WDR20, NPS, PRDM2, RAB12, PTDSS2, NEDD9, ERC2, CDC7, TRPS1, NDUFV2, CSF1R, PISD, CEP104, MAN2A1, MYLK, TPD52L1, SLC18A1, LOX, SH3GL3, SLC10A2, TAFA5, SYNJ2, CYP3A7-CYP3A51P, MED14, OXER1, CLEC6A, UMAD1, IKZF1, TMEM9, CDH3, TVP23A, TRIM23, EMP1, ZNF503, TERF1, TTLL11, EVL, CYP17A1, VOPP1, PIAS1, LOXHD1, SUCNR1, CDKAL1, GLRX3, ABCC8, SLC28A3, ACYP2, ZNF652, SIPA1L3, VAV3, TRAK1, INO80D, ANO6, XCR1, GPER1, KAZN, WNT7A, FOXRED2, SLC12A2, SHC3, NOM1, MYOM1, MAD1L1, DUSP8, PTPRG, KCP, CDK17, TM9SF4, THSD7B, QKI, BEST3, ITGB6, PUDP, WDR1, KRTAP2-3, UGT8, UVRAG, ERAP2, ADGRG5, NEU3, STAC, POP5, TXNDC11, GASK1B, AJAP1, FER1L6, ACSL6, ARHGEF28, SLC9A2, CRIP3, MTRF1, RALGAPA2, OR5H1, DCT, KCNH7, SNX25, EPCIP, KDM4B, PLD1, TACC1, BBX, HIKESHI, TBC1D22A, AKAP6, DAAM1, LRATD2, MTUS1, NAALADL2, RHOQ, CAMK2D, DCAF4L2, ENTPD6, SHISA6, MSN, APP, ALDH1L2, SSH2, MUC16, ST3GAL6, DCPS, GNA14, BICRA, LRRFIP1, TPSD1, METTL9, CCN1, LIMS3, CACNA2D3, CASQ2, ARSG, BCAS4, ATAD2B, SND1, POLR3K, THAP4, COLGALT2, FANK1, CTNNB1, MED28, FGFR2, OGFRL1, ITGA11, CEP68, GNAI1, RFXAP, PACRG, SUMF1, DENND3, SPAG17, RIC1, RAP1GDS1, STUM, ICA1, SPSB1, RYR3, ASB11, TRIO, HERC3, EPAS1, TMEM131, MYO1B, GAN, IYD, HMGCS2, DTNA, ZDHHC18, OTULIN, C14orf132, DHRS12, NTRK3, NT5M, ASB5, SLC35F3, RHOU, BCAS1, EGLN3, SUCLG2, ST3GAL4, LRTM2, ARRB1, KIF13A, FABP6, TRAK2, PPARGC1A, UGGT2, RASSF6, RNF157, SLC9A1, OLFML2B, NANOG, SOD2, KBTBD12, GREB1, PTEN, WLS, GNG4, PLEKHA6, TMEM132E, FMN1, BRINP1, SEC63, RSPO3, SH3GL2, ZZZ3, NR2E3, ADGRG1, ACTL8, SLC41A3, SMARCA4, PRKCZ, INPP5A, MRPS28, FHOD3, ANO2, GALK2, CD109, KIAA0930, BACH2, STN1, PAIP2B, PTTG1IP, GOLGA7B, IL1R1, MREG, QDPR, GALNTL6, SSH1, TJP1, MMP16, LAMA2, KCNJ15, FNIP2, P3H2, TXNL4A, BLTP1, BANP, PPM1B, SARAF, CCDC182, POU2F2, USP10, SORBS1, NOX3, CCDC50, CHRD, ILDR2, ARG1, ZNF860, OR12D1, CLINT1, ACACB, NUAK1, AKT2, DPF3, KLF6, CENPU, ACP7, MAGI2, FRMD4B, GSK3B, RNF144B, KLHDC4, PAPPA2, VCAN, SLC28A1, CYFIP1, CPPED1, UST, ANKRD6, TAS2R19, RBPJ, IRS2, FAM107B, TPRG1, GMPR, SELENOI, LCT, RIT2, RAB3GAP1, CYFIP2, IRAK1, COL6A3, GTF2A1, SLC25A39, SEPTIN9, AVPI1, ADAMTS1, NIBAN2, SLC16A7, SPMIP3, CDH1, TRIB1, POLK, CLIC6, OSBPL5, HIP1R, ZHX2, LGR4, MYOF, LRRN2, STK39, MRPL44, SLC37A1, NRP2, AMZ1, PMAIP1, GPC1, CUX1, NOP58, SLC4A4, SCRN1, ENPP2, CASP10, PLXNA4, TADA1, GPR137B, COL5A2, ANKDD1A, AHDC1, BEND6, LATS2, RASA3, UNC5CL, CST3, FAM9A, HHAT, MYO5A, RPTOR, SPNS2, TRAF3, PPM1H, SLC15A4, SLC38A1, GNG10, KLHL31, SCCPDH, ZNF280B, TCF7, SEMA4D, CCDC7, SH3BP4, DAPK2, DENND2A, USP6NL, TSC22D1, CTNND2, CXCL12, ANKDD1B, PEX26, CELSR1, PSG1, RIMBP2, GLI2, HTR7, ETS1, OR5H14, KIAA1217, GARNL3, TRIM67, ASIC2, LGALS3, PARP8, TMEM163, FGD6, RAI1, CCR5, LPIN2, ATP10A, MLLT10, SUCLG1, DEPTOR, NIPAL2, GNA12, GRM7, TMEM215, C9orf57, WWC1, NRXN2, FOXP1, TNR, NSUN2, WIPI2, OSBPL9, LAMC3, ULK4, PCSK5, OPTC, CCDC6, BACE2, QTRT2, AEBP2, ALDH1A2, DENND2B, ERI1, PPP2R2D, NHLRC1, CSMD1, PLAAT3, ST3GAL5, ZNF407, GJA8, NBAS, CCDC196, SACK1F, TSPAN9, SLC1A1, UBTF, SLC45A4, ADGRV1, NHEJ1, ZBTB7C, PPIF, TM9SF2, DST, BMAL1, CAST, MAEA, RTKN2, BASP1, IPO5, SHISAL2A, DNTT, EEF2K, MMRN1, KANK4, AK2, MND1, RREB1, MTCL2, NT5DC3, GAB2, SPATS1, TMTC3, ASB2, DOP1B, ARHGAP26, ANKRD11, RIPK2, HSPA12A, PIP4K2A, PACS1, PDE4D, PPFIBP2, ADAP1, TENM2, SEMA4B, SYNPR, PTCHD4, POLR2M, CPEB4, ADAMTS9, NABP1, WDR25, GRAMD4, CCSER1, GPR39, KCNAB2, METTL2B, ZNF462, PRPS1, PALD1, SPTSSA, KALRN, CDS2, PPP1R1C, KIF6, FOXQ1, ARHGDIB, CFTR, FARP1, HSD17B2, CDH17, DAB2IP, TNIP2, MAP3K13, C20orf204, LAMA1, UBE2E1, KCNA5, GAREM2, DOCK10, CPQ, IFFO2, SH3PXD2A, LPCAT1, UTP25, CYGB, FAM20C, RCL1, KCNK9, WDR70, MTSS1, MYO16, LBH, REXO2, CAMSAP1, SLPI, UBAC2, TPK1, PACSIN2, LAMB4, RPS6KA2, PRG2, DNAJC5B, TMEM71, ADAM12, SHANK2, CLIP4, GPC5, SRCIN1, FAM184B, ZBTB43, CARD16, SNRK, RNF212, SACS, SIRPB1, OSBPL1A, MYZAP, CLRN1, CACNB4, IL6R, SNX10, ENKUR, DHRS3, VAV2, SLC20A2, PIK3C2B, BEND5, NMNAT2, TMEM177, SRSF7, CLEC3B, ARSI, KLHL13, NTRK2, VTCN1, KIAA0232, SORCS3, EHMT1, GGA2, TRAPPC9, CCR3, RAMACL, CCDC68, SLC6A12, FMNL2, PDCD6, SLCO4C1, INO80C, RDX, UPP1, SYT14, SLC1A4, SPOCK1, SLC9A8, MME, EPHB1, SPTBN1, ACTBL2, LITAF, CLVS1, WASF3, NCKAP1, PCMTD2, UXS1, FCMR, SH3BP5, PRELP, PITPNC1, WSCD1, EVC, SPP2, STAM, ZPLD1, MSRA, PDP1, SEL1L3, GLYAT, GYG1, CLEC2L, ADGRL2, SIPA1L2, FAM53B, ITPR2, ARHGEF3, GCLC, VPS13B, NYAP2, MYO6, CMTM7, SAMD12, SULF2, CCRL2, ST3GAL1, NSMAF, GALNT14, OXR1, MFGE8, SH3TC1, PKIB, PFDN4, TULP4, TNIP1, MYH9, GARIN1B, DNER, COL14A1, AGAP1, PTPN1, FAM3C, FHL2, SCG5, PEDS1-UBE2V1, EPM2A, C8orf89, EXOC3, IQCK, RPA3, AHCYL1, GUCY1B1, CLDN23, DIP2B, CDHR3, SFRP2, ATXN1, ASAP2, TENT5B, UBE2G2, SLC34A2, PYGO1, SLC15A1, TRIM71, HMGCL, ALPL, CRACR2A, NCOR2, GPX3, CPNE7, ACTL6A, ZNF395, ZBTB40, CREM, RAP2B, UBQLN4, SMAD3, ZFP64, MYO10, CMIP, ETFA, TMEM204, DUSP6, MZT1, PSG11, CYTH1, ANK2, PLIN2, SNTB1, REPS2, PLCB1, ABLIM3, NAV2, FOXI2, DYM, TNS3, STON2, CCDC85C, SLC25A51, GRIK4, CCNH, SLC39A14, MGAT5, ATXN7L1, KSR1, PAK4, OSBPL11, MT1HL1, CLN8, NCKAP5, RAB31, GPAT3, OAT, GUCY1A1, GPNMB, LIPG, SLC14A2, MEF2A, PAX3, DNAJC11, ARNT, RASGRP1, BCAT1, CPSF6, DDX3Y, SNX9, NFE2L3, PRKAG2, LSAMP, MEPE, CD24, ANOS1, KLHL29, DPP4, IVL, NDRG1, AFF1, SLC22A5, TESK2, NPLOC4, PRKCH, JAZF1, C12orf71, ADAMTS15, GMDS, NAB1, HS3ST5, MIPEP, TRIM37, LRRFIP2, LAPTM4B, TBCD, OR11A1, AICDA, ADAMTS3, ZHX3, TBC1D14, MED9, LY9, LRBA, STC1, TADA2B, GJA5, EEA1, CCDC149, ZBTB34, LRRC14B, ATP6V1C1, PRR5, CHL1, HSDL2, LGMN, ARNT2, WDR27, HERC2, GPAM, SPCS2, PEX7, ABHD5, EEFSEC, EXOC4, C5orf47, TCF7L2, CD180, GREB1L, FLNB, KCNIP4, MLLT3, ESRRG, GADD45G, SGCD, CSNK2A3, EXOC6B, OXCT1, RDH8, NIPAL4, SCOC, SERINC3, PSMA1, FGD5, DROSHA, PGS1, ZC3H12C, BRI3, LHX2, CEP164, PNLIP, SMARCA2, ACKR3, ABCC4, CEACAM8, PPP1R3C, HELQ, DIXDC1, SPRY4, EEIG1, ZNF827, SERPINE2, MIOX, TBC1D1, MTHFS, MAGEB5, DDX10, MMP17, SYT8, HDAC4, SEC61B, ISG20, DSC3, KRT6A, TRIM32, STK10, ZBBX, TUBB2A, UBE4B, LARGE1, XRN1, PIK3R3, ACOXL, ANXA10, UBL3, MYO5B, NFAT5, KCNMA1, PRLR, VAPB, CABLES1, SYBU, ANKRD46, ZNRF3, NINL, ARHGAP24, FSTL4, ZDHHC2, SGIP1, ADTRP, BHLHE40, ERBB4, IMMP2L, EGFR, ETAA1, WIPF1, PARN, KCNIP3, PDE1A, PIGU, POR, PTPRJ, ANXA13, ZNF474, GSX1, ME3, TBX15, GOLGA5, EYA4, CPNE5, LIMS4, CACNA1C, DOCK9, MANBA, DAB2, AKAP7, SYTL2, POLR1A, PAX2, FBLN2, TENM4, CDH10, COL4A2, BCAR3, SV2B, ASS1, INTS3, LCP1, PXDN, DEAF1, GSDME, ALPK3, CHCHD4, HOMER1, DNAJC12, SEC11C, MDM4, UGT2B15, BCL2A1, KCNA6, ZP4, PKNOX2, NADK, UHRF2, SHQ1, SCNN1B, SFRP5, NMRK2, CCDC13, STEAP3, MICAL3, REL, SLC35F4, EBF1, SLC1A7, B4GALNT3, SYNDIG1, FKBP1A, ABCC2, SIRPG, THSD7A, ARHGEF4, CXCL14, CD163, AMER3, FTO, CCL20, GPR150, PDE4B, RUNX1, TRIB3, NFX1, CHST13, DMD, CRTC1, KRT33A, HSD17B6, ARRDC1, NUCB2, ARHGEF11, SMNDC1, INHBB, IMPA2, CDK15, CTBP2, RPL13, ADAMTS16, YAF2, ABR, ACO1, SVIL, ARFGAP3, RAB7A, CACNA1D, ACSL3, MAPRE2, MPDZ, RMND1, TRIM24, SCAMP2, CDH9, ADAMTS2, ROBO2, LIMS1, TEX29, PPHLN1, SGPL1, COL8A1, ADAM28, PLA2G6, ELMO1, CITED2, PRSS1, TMEM255B, TTC7B, TOM1L2, TMEM140, VSTM5, TNFAIP2, R3HDM1, CST5, TEAD1, RXFP1, CHST11, AK9, TPST1, CSF1, FOXD1, HVCN1, PNOC, PPP1R37, OPCML, SMYD3, MICAL2, PSEN2, RP1, BANK1, R3HCC1L, SP100, ABL2, MAML2, FAM3B, TRERF1, ZC3H4, LCMT1, OR6C3, ST6GALNAC2, SEMA5A, EPS8, TDRD1, DIAPH3, HMGB3, SLC3A1, RAB3GAP2, EPN2, PRDM5, PROK1, NAMPT, KRTAP4-1, GFRA4, TBC1D2, SEMA3C, ACAP2, SCEL, ATP10B, STT3B, DOCK2, CYP24A1, GADD45A, ITPR1, AGPAT4, ZNF254, ARHGAP42, RAPGEF5, GNAO1, ERBB3, HECW2, MVB12B, MYO1E, SLC23A2, CKAP4, SLC6A6, PSG3, HS6ST1, TAB3, HELZ, KCNH1, CDIN1, NECAB3, NPTN, PLXNA2, MBP, SCARB1, LRRN3, PUM1, ARPP21, GTF2I, TOX2, PPFIA1, ACTL7B, CORO1C, SERINC5, MACF1, STIM2, RIN2, HERC1, NT5DC4, ANGPTL2, CADPS2, VPS28, C12orf42, CYP11B2, CLEC16A, SCIN, ZNF281, PPP1R3G, C21orf91, KLF4, FAR2, GPR161, SLC25A17, ZCCHC14, ADO, RBFOX2, GSAP, PABPC4L, FNDC3B, MSH6, SIM2, CTIF, PDXK, TMEM132B, ERGIC1, LONP2, TFDP1, FANCC, HPCAL1, CITED4, KLF12, BNC2, DHX29, PTPN2, WFIKKN2, SYNDIG1L, NBEAL1, DNAL1, RMND5A, SOCS6, ETV6, ACVR1, SYNE2, CR1L, LY6D, TMEM40, APBA1, SLCO2A1, ROBO1, GPR26, UBE3A, BCLAF3, COL22A1, PLEKHG6, DYNLT4, GPCPD1, SASH1, MUCL3, CERKL, CDH23, DOCK1, COA8, STK32B, UPP2, MATN1, MYOM2, VPS50, STK32A, ABTB2, CCR6, TAF8, ST6GAL1, KDM4C, ANAPC7, CCR1, PLCB4, ENPP6, SPAG9, PXDNL, TOM1, CSGALNACT1, AAK1, LRRC20

Column: mmc4.xlsx-Sheet_1-Unnamed_1
Genes (71): FAM53B, SPSB1, LCP1, LBH, SH3GL2, PALD1, CR1L, GARNL3, ADGRG1, SCARB1, OSBPL1A, EPS15L1, OLFML2A, GGA2, INPP5A, ASS1, SLC25A39, ADTRP, GREB1, CXCL12, PSAP, EPM2A, CSF1R, ADAMTS15, OTULIN, ANK2, BCAS4, SUCNR1, GRN, COL14A1, GPNMB, FOXI2, SEL1L3, FHOD3, ACOT7, SV2B, SLC6A12, VAT1L, DTNBP1, AK5, SCGB2A1, ALK, CPNE7, ANGPTL2, GLIS1, SLC23A2, GPIHBP1, UST, SNX8, GYG1, ADAMTS2, PPIF, CDK15, CYP17A1, ANKRD6, ISG20, SLC16A7, SLC15A4, ACSS1, RGS6, ALPL, COL22A1, RAB7A, RALGAPA2, EPHB1, MIOX, CPNE5, STUM, KCNAB2, FAM124A, NMRK2
